Paper: PMC5940770 (part 3 of 49)
Gene lists read by software from the paper's tables and supplementary files (Rummagene). Names were converted to human gene symbols, whatever the organism studied; row order is not kept.

Column: 41598_2018_25357_MOESM4_ESM.xlsx-Pathway_database-Unnamed_5
Caption: we queried the induced DE genes in the MSigDB database32. Nine of the top 1**5**  Supplementary table 5
Genes (1398): RPS27A MAML1 MRE11 AQP9 RIGI IDE CSAD SLC15A4 PPP2CB BRSK2 PLA2G2D IL7R ARFGEF2 KIF25 ERCC2 DUSP1 CSPG4 CEBPA ATP5F1B FGD1 ERP29 ATG4B ACOT4 GABRA3 FOLR3 ARHGAP4 ACOT9 CCT4 AMFR COX15 ABCG1 CDK1 COG2 KIF20A DDX21 CADM1 LATS1 CD47 CAV1 ALG3 EPX AKR1C4 SCAF11 CBS AXIN1 ACAT1 MCM2 KCNAB1 GPRC6A FDPS PTK2 GRSF1 EGR2 PTGER1 ACOT1 EARS2 ATP1A3 GINS4 TAF11 FIS1 GNA14 INHA CAB39L BYSL SLC27A4 ABCA13 AHCYL2 BLVRA EZR IKBKG HLA-DRA BPNT1 ADCY2 AP2A1 CTDP1 OAZ1 ALDH7A1 CD209 CHKA CTCF FOXL2 CHPF2 ASPRV1 SCN11A ABCB1 ERP44 ABRA DDB1 ARID4A KIT ANGPTL4 ACVR2B EXOSC3 SCGB1A1 CCNB1 EHMT2 ATRIP CAPNS1 CXXC1 NLRP3 BRS3 ETNK1 SLC19A1 AR EIF2S3 DSE ALDH1B1 IFNGR1 CALM3 ATP6AP2 ABCG8 EDA ACVR2A PI3 CAMK2G HCLS1 HLA-A CDH10 NCOA6 HDAC2 DDX19B GNAQ CDH13 LASP1 CAMK1 COASY GRB2 CLCF1 ME1 CLN5 EIF2AK4 DNAJC5 CST1 BRSK1 BNIP3 MBOAT2 CDK6 GAD1 CDT1 CUX1 CRK DPM3 PDE1C SERINC1 CD3G PGAP1 FEZ1 EGLN3 PLA2G10 POLD4 C4BPB ARHGAP10 ARF6 RGCC CD40 BNIP1 ERCC8 EGLN1 BDH2 ITLN1 CSF2RB ADCYAP1 BUB3 AKT3 MAPK8 CALD1 BLM ARHGAP27 CACNB2 ERCC1 DDB2 CARD8 ATP2A2 SULT1A1 MSH3 AGPAT2 G6PC3 ABL2 AMPD1 IGBP1 PDPN ABCF1 CD247 CAMK2B DDX23 CCNT1 CHST11 SLCO1B1 DDIT3 B3GALT4 ABCE1 DERA MTMR4 CDK8 ENTPD4 CTNS ACTN2 CLP1 BET1L ADRA1B DICER1 ELL2 POLA2 DMAP1 CARS1 HNF1A INPP4B ARSA IRAK1 BPHL SLC22A11 GRM4 MUC13 CSGALNACT2 BCL2L1 LIG3 DSG1 C5 B9D2 ST3GAL4 ANKRD27 AUH CERK CD63 CWC22 GIT2 AP2S1 ALDH1A3 DDX54 BTLA FGG MAGEE1 ADH4 ALG8 ACTL7A CAPNS2 AIMP1 AKT2 GNS DHCR24 ATG7 IKBIP BIRC3 ARHGEF5 CD74 CELF2 CCT2 ATM F3 CD72 EHF MBD4 E2F3 CASP6 SLC7A11 ABCB4 NUP153 GNB2 ACVR1B ARHGEF6 COLEC12 PPARGC1A EZH2 CASP3 AMOT CNBP AKR1D1 AKAP10 ARFIP2 DES ARL6IP5 CEP250 CCL11 IRAK3 DTNA NCSTN NGF UFD1 CA1 DNAI2 E2F2 ASMTL GNAO1 MAP3K3 CDK10 APOF CUL1 CDK7 ALDH3A2 GLS GUCY1A1 CFL1 ARID1A ATP6V0C SLC30A3 PLAAT3 ACTN1 AIM2 ADSL IL10RB FAU ALMS1 SLC25A19 SLC5A1 CLDN12 BMI1 KCNA4 CARM1 DMD CYP17A1 AGO1 CYP27B1 DDX39A CDKN2A DPYD EIF2S2 NRP1 IDH2 GLA APCS ACTL6B CES5A CYP2A6 PDE1B GLI2 GLCE ATP10D CD81 CCM2 CKAP5 FRK EXOSC7 ADCY8 GABRA2 SLC13A4 CD86 FKBP1A INPPL1 BIRC5 DPH3 HDAC10 AMY1C ABCC1 CLCN3 COX10 FAS FERMT2 CDA CDC45 PLCE1 NDUFA2 BANF1 CCL28 ADAM2 AGL CHRM1 AKR1C1 DUSP7 GJA5 ELK1 EDF1 ATP2B1 ARHGAP35 GNE CSTA ENO1 BUB1B ETFDH CHD3 MAPK11 KCNMB4 ATP2B2 PDHA1 DYRK2 ABI3 GCM2 CLTA ADAP1 NTN1 GRIK2 ABCG2 F11 C1S CD24 ARIH1 MXI1 FGA NNT ANGPT4 CASK EBI3 CHAF1B GET3 CTF1 FLNA ARSB ADAM18 NR1I3 BARD1 ERGIC2 AGPAT3 ATP5F1A EIF4A2 CYP11B2 CAMK2N1 AVP APOA4 LIG1 PTPRD EXO1 CDC27 NQO1 COL4A4 TLE5 GHRH ERCC3 AKT1S1 LILRB1 BAD NELFB CCKBR PPP1R1A SLC14A2 JUN PANK1 JAG2 KNL1 CASR ERAP1 ABCD4 ACOT8 FUT4 FGF2 BPTF ALDH3B2 CLASP1 ATP5IF1 INTS12 CHST12 HSD3B1 CAPN11 CDK2 ASIC4 EIF2AK1 COQ7 ADIPOR1 HEXB CHST13 BCKDHA CDC25B CHUK CPA1 ENPP6 COL13A1 EPB41L2 DHCR7 ATF2 SGMS1 FADD MPI B4GALT1 ADK PRKAB2 ARSL AGGF1 ADAM29 CLDN1 CALR FBXO11 ALB CDH1 C1R BBC3 ADAM23 ARNT ATP6V0B GTF2B DTNBP1 CCNE2 EIF2AK2 CRKL CLOCK GABBR2 CASP9 ALS2 GNAI1 DDX6 EDN1 DAPK1 AKAP13 AMBP HNRNPF CBX5 NDUFA1 BMPR1B HS3ST5 ACTN3 COLQ CADM2 ATP6V0A1 GCGR ACTB ALDOC ADAMTS1 SLC2A3 ACD FUT1 ARSF CHST2 IGFALS ETF1 DAZ1 FTH1 CD80 ETS2 IFIH1 ABLIM2 EIF2B5 DGKB GTF3C3 CD160 DMRT1 CLIC3 ACR ESR2 COPA ATP5F1D POLD3 CHRNA7 MRPL40 SLC6A1 CBX1 EREG ACVR1 CYP27A1 BUD31 LIPE AGRN SLC12A1 ANAPC4 CD3E CD79A GALR1 CCND2 CXCR4 CRHR2 ABL1 CCT3 EDA2R ALDOB FUCA2 CPSF3 ADRA2A KCNK16 KCNMB1 HMGB1 CASC3 CCNE1 ACO2 SLC22A15 EGLN2 SLC2A12 AFF4 BACE2 APOL2 ACSL4 B3GAT3 ARHGEF2 APOBEC1 GCLC ACSS2 CTSG DUSP2 ACP5 SLC10A2 GPD2 MDM2 BCAT1 GAA POMP FGF18 MED12 CALCOCO2 DBR1 CCNA2 CAPZA2 AFF1 ADH1B ADORA3 NSRP1 ACP1 ADM ALAS2 INSR CASP8 NUP107 BTRC CYB5R3 JMJD1C ACO1 ACTN4 PSMC3 IDI1 FGF10 GIP SLC12A2 EBP MYBPC3 AMD1 MAN1C1 BCAS2 EXOC5 CCNH RPL10A GAS1 CPB2 KNG1 CHMP1A HLA-B AMPH CES1 AGTR1 FARSB GNAS CAPG DDX5 GPC2 ADCY1 CETN3 MYD88 CD40LG CD2 IARS2 SF3A2 PTGDR2 ABCG5 ATP1A4 AKAP9 JMJD7-PLA2G4B ASIC3 MAZ AGMAT APAF1 NFKBIE H1-7 BOC CDKN1A CXCL8 LDHA SLC18A3 ATG5 ESPN CBL DNM2 LOXL2 ATP1A1 ALDH6A1 PLXNA2 CPSF1 CRNKL1 CLN3 IRF7 DOK1 ADAM17 CSF3 PNMT CDCA5 ADORA1 DOCK2 MTMR2 CHRNA4 CHRNA3 TAS1R2 CD38 BTK CTNNB1 CRTAM ALDH9A1 GGCT CD27 DUSP11 ATF3 CD207 ADCY3 AP1M2 ITGA1 PURA NDUFS1 ACIN1 BAX ACACB EXT1 TSG101 ATP2A3 GTF2E1 EIF4EBP1 CASP10 ALOX15 LYST GNGT1 F2R GLI1 CRNN AASS POLR2A APOB GPI FOS CSNK2A1 GH1 ANKFY1 AZU1 IL4 IL10 CITED2 AMH ADIG DCK ATG4D ABCA1 CPE CDC42EP2 POLD1 ABCA3 EIF3C ALDH2 CETP BST2 GRID2 ACVRL1 MLX CS CCL17 AXIN2 UGT1A1 AFAP1L2 SLC17A2 KCNIP2 CUL2 CDC42 ABCB8 CDC42EP1 EEF2K AP1G2 MRPL10 BCL10 ASH1L EPO CBLC AP1S1 ARL8B MYH7 CCT5 GNB1 ANAPC2 EXOSC2 ADH7 KPNA1 F9 EPB41 ACAT2 APLP1 MSRB2 ARAP3 HSD17B11 ATP6AP1 ATP11A CYP11A1 AGFG1 CELF1 CDKN2B APBB1IP GAPDHS ARPC1A METAP1 DEFB103A DFFA AP3D1 ABLIM3 CRYAB CGB8 ERCC5 P2RY1 AQP5 CPSF6 GRIA2 DMBX1 CDK2AP1 DCC EIF4A3 HPRT1 MYBPC1 IL17F ARAP1 B3GALT5 MAP2K4 ADAMTS4 B3GAT2 IL22RA2 ITPKA ACOX1 MRPL41 ABT1 DNPEP ADSS2 CHRNA2 CHEK1 CCL2 OXA1L ELOVL3 ACADVL EXTL2 CDKN1B AKR1C2 PEX1 GNB4 ATP8B1 CMAS ANXA1 CALM2 PSMA4 ABCB7 BIRC2 INS AIFM2 FBXO5 ANAPC13 CP CASP1 CSF2 ART1 SLC2A2 CDC42EP5 GRM2 ESRRA AP2M1 ARHGDIA MCM7 ERF AMY2A KCNA5 CSNK1A1 NLGN1 ALG2 PARP1 OMP AKAP3 BMP1 NLRC4 CACNA1B DOK2 ATF4 KYAT1 MRPS16 MYH9 CALCB CACNA1F ADD1 CSF1R FOSL2 RAN CHRNG CETN1 WHRN CARS2 BHMT MAPK14 METTL1 IFNG TAS2R1 BTC KHSRP GSN ADRB1 BAIAP2 CDK5R1 BCL2 OPN1SW KIF1A ADRB3 ACADSB BHLHE40 AARS1 FKBP3 CARTPT APOA1 CYP2J2 ACTG1 ERCC4 AP1M1 ATG4C RAB27A HAS1 ITGA2 ARRB1 POLR2B NR1I2 AKT1 DSCAML1 ENPP3 GCLM ATP5F1C HPX ARHGEF11 FEN1 ATP4A EIF1 ANG CHST3 FGF17 CLEC10A CRADD APOA2 GSPT1 BRCA2 KRAS ARHGEF10L MAGT1 IKBKB AIFM1 EIF5A HDAC11 BCL6 ADORA2B DHPS ABCB11 DERL2 EDEM2 CCKAR IQCB1 APOA5 FBL CHST4 EXOC2 APBB2 MAP2K1 SNAP25 GHRL ADARB1 AMY2B APOC3 ASF1A KCNQ3 ACOX2 ANP32A C2 B2M CLPS ADCY10 BRAF CCS SLC1A1 STX11 ELANE CORT ABCA2 DMRT2 IRS1 APOBEC3G NUP62 BAAT ITGB1 CHMP4A ALDH18A1 CLTC TIMM17A MED1 AGXT ATP5MC1 MAP2K6 CARD11 APBB1 COX4I1 AGRP ANLN CCR2 PARP2 HGF GPAA1 ADIPOR2 ACP6 BAK1 GPAT4 DMBT1 CORO1A ANAPC11 APOC2 PPP1CA PIK3R1 BMP2 DNMT3A ADM2 CDC25C POLR2E KCNJ14 GPX2 CD2AP CCNA1 ACADM CMPK1 PPM1A BBOX1 IL6ST ALPG CADPS BMP10 MAPK12 CTSL PRKACG CNOT1 ATP6V0E1 ATRX AKAP5 APTX CCL4 AHR APOE ACLY PPP2R1A NFKBIA CFHR1 APH1A CCDC88A APC ABCG4 H1-0 ERBB3 IL12A ARHGDIB COL4A3 DPYSL2 GABRB1 PEX11A DUSP6 MRPL23 CCND3 H2AC4 ASPA SLC30A5 ATIC POLR1C AEBP1 DRD1 BCL3 EP300 CILP CABP4 COG3 CACNA1D AGPAT1 AMIGO2 CCNB2 CALCA C1GALT1C1 COMMD7 AGTR2 KRR1 BAG4 ACTR3 IL20 CREB1 SELENOI CACNA1E CKS1B ADAMTS8 BCAP31 FRS2 GTF2F2 CLDN10 IFNA16 BRCA1 GCK CFTR CCNT2 MED13 COG7 ACSL5 AKTIP CDC23 FNTB ANKH CHEK2 AP3M1 GMDS AVPR2 MYOM1 CASP7 PCNA CHIA C1QA DFFB EIF1AX ALOX12 ARFGEF1 ARAF CYP2C18 ASL GJA1 IL12B MCM8 GALR3 CX3CL1 CYP19A1 ALG10 ARPC1B GFAP AQP3 CA14 NCBP2 CBLB ARF1 BSND MAPK1 CACNA1H GAB2 DAXX AP1G1 BMP4 BCAR1 ADCY7 HSP90AA1 ERAP2 SLC13A3 ERBB2 ADCY9 MLH3 C5AR1 DLL1 CAV3 CDKN1C DCP2 GOSR1 ABCA7 CREBBP EIF2B1 FFAR1 DNTT ITGAL SLC38A3 CABP1 RIMS1 CERS2 EPOR LPCAT4 DHDH CRH CACNA1C CPSF2 CDC7 NT5C ALDH8A1 CLCA1 CALML3 C4B ABCA4 ATP7A AQP2 DARS1 MYEF2 APH1B GDF11 EIF4E CALM1 CENPI CADM3 LIG4 B3GNT5 ACSL3 C1QC SDHAF3 CUL4A ACTA1 CHIT1 SLC12A4 NR2E3 CAMK2A GSTM1 BSG EIF2S1 KRT3 ALDH5A1 APPL1 AIF1L GLMN DMXL2 ADH1A ADAMTS13 B3GNT3 AIMP2 CHD4 SLC16A2 ABCC4 GABARAPL1 LCK IMPA2 ADAM30 CNOT11 PSMA1 NUP85 CCL13 CREBZF FAM3D ADGRB1 ADAMTS9 ECD AGPAT4 GEMIN2 ADRM1 HDAC1 LRRC4C CHRM3 AP2B1 ATG4A ASPH BID EIF2B2 FOXC1 LPGAT1 DIDO1 ARID5B DNMT1 APEX1 HRH3 CCL3 NUMA1 DDC ATF7IP CEBPB IFNB1 AKAP12 GYS2 ABCC3 FOXA2 ADCY4 CD3D KDR MAP2K2 DLL4 GJA4 KAT2A HTR1E ADARB2 G6PC1 MTIF3 CAMKK2 ALG11 MPG NOS2 CR2 BLNK AFTPH ACOT12 ADAM20 AMACR CCND1 F2 PIGC GRM6 CYB5A CD28 BCS1L IL5 ATP6V0D1 GTF3C4 ALDH1L1 ADAMTS2 MAP3K1 CNTFR ELP4 EIF2B4 FUBP1 E2F1 AOPEP ADRA1D DPM1 DUSP3 ADRB2 CLN6 B3GAT1 CAP2 CDC6 MAP3K10 PRPF8 INPP5E CSTF2 P3H4 TBCC DDX18 CDKL5 DLG1 CALCR GATAD2A FGF20 SLC18A2 JAK1 COL15A1 EIF2AK3 FASLG ACHE DUSP4 AMPD3 GNA15 ADORA2A KPNB1 ACAD8 DHFR ATXN1 RHCG HDAC5 AVPR1B FADS1 CARD6 HSD17B14 FGF19 BDKRB2 ANPEP GRK1 C4BPA FOLR1 EGFR ATP2A1 HRAS PIK3C3 NSD1 ERCC6 CERS1 ABCC5 CAMK2D GNB3 LSM6 INHBA EEF1D AKAP8 LRCH4 HEXA SCN1B BRCC3 GNRH1 FAF1 HSPE1 EXOSC1 ADAM10 NCK2 COLEC10 HDAC4 CDK5 BCKDHB HSPA8 CNOT3 GRK2 DNAI1 DLST SLC30A1 ARHGAP6 ASNS ATOX1 BMPR1A CD36 CHRNA1 FOXP3 B4GALT4 KCNA3 AK5 BRIP1 ANAPC10 LPAR1 ARF4 C7 NAP1L1 B4GALT7 CD276 CD4 DCTN1 FYN CDC40 ENPEP GINS1 DOCK1 CDC25A ACADS CEP57 CD1A LEPR ESR1 BIN1 MCM3 ABCF2 ACTC1 COPB2 SLC36A1 ATP7B POLR1D DST APPL2 CD1D BMP6 DIS3 CA12

Column: 41598_2018_25357_MOESM4_ESM.xlsx-Pathway_database-Unnamed_6
Caption: we queried the induced DE genes in the MSigDB database32. Nine of the top 1**5**  Supplementary table 5
Genes (1449): CASP8AP2 PPP2CA SFRP4 DLG3 APOBEC1 CCNH TH BCL2L1 ANAPC10 INA KPNA2 DHRS3 DUSP12 KCNMB4 FAS C1QA EXOSC2 BNIP3 KAT2B CLDN11 MVK NPPB ITGA10 IGF1R HUWE1 IFNA1 CTH MYL3 CPA2 CTTN ADAM9 INS MAPRE1 HMGB2 CHST12 ALDH18A1 EGF CLIC4 GLRA1 CD27 CDK2AP1 CDK5R1 MUTYH CD86 ALK PSMA5 CLTCL1 MAPK12 NF1 GDNF MRPL42 ATP6AP2 INTS2 CLEC11A APLNR ACAT2 CHST1 EIF2B5 CDKN1A ERBB3 FSHB CALCA ADCY1 CYP2A13 GCK EDN1 STX1A FCN1 HDAC1 CA1 APC GUSB AVPR2 SLC43A1 BUB1 DMBX1 JAK1 ATP4B CCR3 CAMKK2 DOCK4 ITPKB DLGAP5 GTF2F1 SLC25A4 CYP11B1 CMA1 GART ACTN2 DPYSL3 SLC2A3 ELP4 ABCC5 MLXIPL CABLES1 ATF6 ABCB1 PIGA GGT1 GRM3 BCL3 CDK6 ATF5 NRIP1 ADH1C CAMK4 ELP3 ERCC5 CADM1 DHFR CDA AGRN KITLG CCL19 AQP6 LYN S100A12 CAPN1 EIF4B DCTD KCNA5 B3GALT6 AGPAT4 CTDNEP1 ACTL6A BUB3 AKAP8 CD28 GNB5 IFNB1 GLS2 ABRA AOC2 ARL3 AMFR ATP6V0D1 ARHGEF12 APOB GEMIN4 CD24 GABRB2 ETNK1 GLYCTK DYRK2 GNB4 BMP2 GSN AKR1D1 IRS2 ADAT1 MSH2 ALDH1A1 ENDOG YBX3 PLA2G12A FBXO11 CHD4 ATP2A2 EIF4EBP1 IKBKB METAP1D MAN1B1 CASP8 COX18 CBS DVL2 CCT4 PCSK7 DUSP6 IL10RA CHPT1 CLP1 OCRL ACP3 APOA4 AMT AIFM1 JMJD7-PLA2G4B HNRNPD BMP10 PCNT ARHGEF10L ADAMTSL4 ARPC1A DNASE2 PSMC4 MAML2 ABCC2 ACD NHP2 ENO2 BANF1 AHSG AMPD3 CAB39 POLE DPM1 ERI1 PDE2A MAPT GABRA4 ACLY C2 CSF3 BAIAP2 CX3CL1 CLK1 CRTAM GLI3 C3AR1 BMP4 DPEP1 BTRC MPG EGLN1 MAZ EXO1 ERCC2 GAB2 CENPA SLC5A7 FOXA2 CASP10 MYC ADH5 AFF4 CCKAR ABCG1 CHST4 FSCN1 DSG2 B3GNT4 CLTC COL4A5 CYP2C19 DDX11 COMP GABRA3 FURIN NCSTN MARCO MRPL41 BLMH EEA1 SLC16A3 DAZL HMGB1 AMPH CDC42BPA HCRT FASLG ELK1 MAP3K11 AIMP1 CETP SLC30A7 FGF20 MED14 MAPK10 ARAP2 ALS2 INPP5D CD40LG NCAPD2 ARPC1B FGA COX15 EIF4A3 ARID5A ARRB1 ADAM11 CLASP1 ARAF ATF3 B3GNT6 GPR17 HDAC5 PMM2 CCND2 CER1 BACE1 DUSP4 ITGA3 FOLR2 BRAF ARHGAP27 FAM3D BCAT1 CCL3 COQ2 DPM2 DDX23 ARHGAP5 DFFB ABCB8 EIF2B2 GINS2 VPS9D1 HDAC11 CACNA2D1 ABL1 ATP5F1C ARCN1 HLA-B CLEC4M ATP2B2 MYOZ2 INPP1 MTERF1 IL3 BARD1 PPM1A CABP4 D2HGDH C4BPB DYRK1A ADAMTS8 PRKAG1 ALDH6A1 CASP1 SLC17A3 ERAP1 CYP2B6 CACNA1I CUBN ABI1 CCDC88A DDX18 GRK4 HAS2 PITPNA BIRC5 AKR1A1 ACRV1 SF3A3 COG7 KDM4A LIG4 ALOX12B ACVR1B CAPN2 ST3GAL5 UGT1A3 CDK2 ATP1B1 GALK1 KEAP1 ATF7IP RPL10L DERL3 AP3M1 ARHGDIB MRPL12 MRE11 FABP6 SLC13A5 GC DDOST AKT1 ATP6V0A4 DARS1 HSPA2 DRD2 BBC3 DSP ANGPTL3 DDC CARD8 ATP2A1 IL2 ATG4D CENPC CENPK FADS2 PFDN4 CLCA1 BRCA1 GBA1 CCR10 HRAS ACADS CES1 OAZ2 MAGI2 CD74 FGF19 F2R LRPPRC CASP9 PDHB AP2M1 DNALI1 CRH ADCY3 CALM1 ATG4B ITGA1 CD247 DUSP3 FIS1 POLR2B IFNGR2 AMIGO1 SLC30A2 CD276 AKR1C3 LYPD3 BOLL ABT1 SLC17A7 GCLM ADIPOR2 CLEC2B ATR ACSL5 ITGA4 CHRNA7 DNM1 BNIP1 AMN BHLHE40 CCDC88C SIRT2 DERL1 HELLS NCOA3 CNOT4 B4GALT2 FBP1 ENPP1 POLR2C CDC45 ENPP7 ADIPOQ CACNA1E APTX BCL2 APOBEC3F HCLS1 SLC36A2 DOP1A CPOX HLA-C ABCA6 CDK1 ARHGAP6 EIF1AX CRAT NRP1 EEF1E1 COQ3 GYG1 GHR RCC1 AP2A2 EIF2B3 GHSR TAB1 CD36 ETV6 APH1B MCL1 MRPS18A CHRNA5 F2 CDC42 FOXA3 ISG20 RIPK1 EBP ACOT4 PLA2G10 CA13 PAK1 ACADSB NRCAM CACNB3 GUK1 ANG AIPL1 PRKG1 BAAT ADCYAP1 ADAM20 DVL1 CLASP2 BMPR1B MAP2K2 ARFGEF2 APOA2 DMD CAMK2A ACVR1C SLC12A3 ARF1 CACNA1A DGKD ARRB2 ACVR1 AURKC AZU1 ORAI1 FTCD CLN6 NCOA1 ARHGEF3 GRIK1 CAV2 ACAT1 CACNA1C PAPSS1 CLCA2 DAPK2 ATP5F1A KLRC1 FKBP4 MED1 B3GAT2 CUL1 ELANE GFRA3 CSGALNACT1 AGA BTK F12 AGPAT5 ADORA2B ATF2 HSP90AA1 ATP1A2 DNMT3A AMIGO3 CAMK2D CD1B NTRK1 DDR1 ITK APPL2 ARSF EIF2AK2 BCL2L10 ERCC3 SLC12A7 PEMT HLA-DRB1 DDIT3 CCNA1 CWC15 ARHGAP29 B2M ALDH2 GTF2H1 DEFA1 E2F4 APOM CTPS1 CAV1 ARF5 APOE PANK2 ARL2 ASPA DPYS MTMR4 CENPE FEN1 MAP2K7 MAP2K3 PELI1 ATP2B3 HSP90AB1 CA11 CACNA1H H1-1 DNASE1L1 SF1 POLD2 CDKN2B CCL4L1 PGAP1 CD79A HEXA CASP3 SLC12A2 CSNK2A2 FYN CHRM4 MDFI CADM3 ICMT LSM1 ARAP1 DOCK1 AMOT CRHBP IL22RA2 ATXN2 B3GAT3 IL4R AKAP13 ATP11A ITLN1 ACTR1A BMP7 CCND1 IL12A CDC25A ARSG HSD17B14 KCNA1 NGFR FGF18 CYP4F2 CAMK2N1 DAZ1 ABCB6 ARF6 CHN1 MED21 TAF12 GRM8 FCGR2B SLC30A4 GRM1 PIK3R1 SULT1A2 SLC5A2 HDAC7 CXCL16 ACOT7 GNRH2 GJA5 PIGF POLR2D TIMM17B CHAF1A KRT4 ADCY5 ACVRL1 DDX25 PEA15 NUMA1 HERC5 GPX3 MAPK14 ADRA2B MED13 LARS1 CCL1 ACOT12 CHRNA4 ADGRB1 ALG5 H2AC6 ACADVL MEFV CDK4 ITGAM CCL5 TAS1R3 MUC15 HEXB CITED2 ACIN1 SLC22A2 GRIK3 ACTL6B EZR CSF1 SEC11A CNDP2 ANAPC2 FDFT1 CDO1 ALOX15B SLC16A1 MAPK1 AUH PURB HNRNPH1 PTPRE ERGIC3 ACSL4 CDC42EP2 ATP6V0C CASQ2 CASC3 APOA5 CIDEA AGPAT1 IL18 CYP39A1 SLC1A2 NSD1 AGXT SERPINA10 GOLGA5 UBA52 ACOX2 AURKA AMER1 ADORA3 TBCD PSMA1 CHAD ATF1 ACTC1 NUP133 CCT5 GUCY1A2 CYB5R4 DNAI2 CDC42EP4 MAML1 ABCG5 ATP5F1D GPAA1 CD244 MYL6 GALR2 APC2 CBX3 CA2 CHODL POLR2F NUAK2 SDHAF3 EXTL2 NAP1L2 PHF5A EID2 CNTROB FKBP6 ATP6V1B1 MCM3 PPP2R2A POLD4 CDC40 SLC10A6 OPN3 MYH11 ADM CMKLR1 KCNIP3 CHRNA3 CYP1A2 DDX19B USP12 GSK3B ARHGEF11 ACVR2B ICAM1 CD5 CTSS AMOTL1 FLT3 APEX1 PML PARP1 TLR7 GOSR2 AFTPH GNAQ EPAS1 NPFFR2 ACTB IRS1 CASP2 ANLN CPSF3 DDX20 ATG4A ERCC8 CDIPT EIF5A CCND3 APOC2 COX17 COL16A1 ERP44 GNB2 MCM8 APIP MCHR1 FOS DNMT3B CLIC5 C7 ABCA1 GHRL AFF2 CNTN4 GSTM2 PPP2R1A LAMA1 B4GALT5 CTDP1 CRP CORO1A H2AX CRK GAD2 PRKAA1 BLVRB IVNS1ABP ARPP19 HLA-DRA SLC9A1 ACTA1 AHR FGB KIDINS220 SGCA HSD3B2 AP2S1 AKR1B10 HLA-A NLRP12 SGMS2 BICD1 ORC1 B3GALT5 GAD1 ATP5F1E ATP6V1B2 GNAT1 ATP5IF1 CALML5 NOX4 CD19 AASS IL2RG EBI3 ECPAS ACAA1 ALDH3A2 AP1M2 BCL6 COL10A1 CREBBP KIF1B PECAM1 AIFM3 NSUN2 ARFIP1 CHST7 CRY1 DMC1 CDKN2C CERS3 ARHGEF17 LHB MAP3K10 RAB2A FAM153A ARID1A M6PR FH APH1A GLE1 AFAP1L2 EIF3D NPHP3 SLCO1B3 LARGE1 ARNT GLI2 CALM3 CKAP5 CRISP3 CUL4B CMPK1 PGM1 BDKRB1 CERS5 COX10 CYP19A1 ANAPC4 GRM6 CD22 FAF1 CDC6 PCNA HAX1 CFTR IFNA17 CD3D EIF3A CSF2 CACNA1D SERINC1 MYDGF BPTF SLBP POLR1E PLA2G1B GPX2 AKT2 L1CAM LY96 GHRH APOC4 ANAPC5 ENSA B4GALT7 CARTPT ADRB3 GRIK2 ACSL6 DRD5 CCNB2 AP3S1 SLC6A11 MDH1 ATP5F1B CNOT10 CCT3 ADRM1 EP300 ABCF2 CHST13 ACOT8 ERCC4 AMY2B ARSB AKAP3 PLXNB3 BAIAP3 ABCG8 BMAL1 SCN1B CALM2 CST2 CHST5 GBGT1 GJC1 ALDH5A1 LIG3 ESR2 ADAM10 CDK5 DEFB103B ADD2 CHRNA6 FGD1 MAPK3 FOXC2 KATNB1 CDH13 PTK2B FCER1A AGGF1 IFNAR1 APAF1 ABCG4 NR1I2 ADCY4 DNMT1 CAPNS2 EREG GNAS ASAH1 BHLHE41 CEBPG ALDH4A1 CHM CHKB AEBP1 GP1BA DFFA INSR CDH11 NR1D1 NCBP1 GPC1 EPB41L2 ARTN CDH15 IL12RB1 KCNJ15 LMX1B ALDH3A1 CDK7 FADS1 APBB1 CARD11 SLC22A16 CETN3 CASP7 AMPD2 HMMR CBL CREB1 ACTL7B MYBPC2 ABCC4 CDC42EP5 CD151 ARAP3 MSRB3 ALDH9A1 NT5C1A MDM2 GPT FTO CDC25C FGD2 HDAC2 BID ADCY2 LDHB CBLB GRB2 IGFBP3 NDUFS4 ELF3 POLA1 NDUFA13 GGPS1 ADRA2A NUP155 ADAR PSMA2 JAG1 CAV3 GALNT1 CPT1A CCKBR INHBA GAPDH BTG4 MBOAT2 FADD ABR CELA2B MCM2 LIMK1 CCT6A DHX9 GTPBP4 GCGR GFRA1 EEF2K ACTN4 EGLN2 EDEM3 CXCL8 BLNK ARHGAP35 TAS2R10 AP3B2 DMBT1 KCNMB2 ALG10B PPP1R1B TUBG1 CD44 EDA2R ATG4C GTF2A1 ATP11B APOA1 GGCT PIP5K1C CD59 MSH6 SNCA CNKSR1 CDKN2A PPME1 GJA8 PEX12 COL1A1 MTHFD2 EVPL LLGL1 C1S FN1 ALOX12 AQP9 ARHGDIG ACSL1 ERCC1 EXOSC7 PMEPA1 CSTF3 P2RY10 ANAPC13 AGFG1 ACTN3 DLG4 MAP3K4 NAA10 ADAP1 ADRB2 EIF2AK3 DIS3 BIRC2 MYF5 DIO1 AKAP9 ACE PARP3 ASRGL1 OPN4 ELL3 MRC1 ABL2 DLG1 KCNAB2 BCS1L DEFB118 MBD4 CHIA CDKN1C DECR1 AKR1C4 FGF2 ADSS2 C1QB COL4A4 CCNA2 CXCR2 SHROOM2 CCNB1 AGO1 CAMK1G HDAC3 GTF3C4 AIP CDCA5 CSK IL4 CD4 ATG3 COLQ GCLC CCL4 ATP7A EIF2AK1 CHMP1A CHEK1 CPSF1 NFKB1 CARD9 IL17F PTGER2 CTBP1 PEX10 IKBKG FGF17 OCA2 MAPK13 CTNNB1 SLC2A4 COL25A1 HK1 CETN1 CHRM2 ARHGEF2 CRKL FGF23 EXOSC1 ALG12 AP1S1 CYP1A1 GATA4 AHSA1 ADAM21 DHCR7 ABCC3 CLOCK ASF1A LAX1 ESRRB KRT18 CDH1 PRKACB CDT1 CCL15 DUSP22 CDK8 SLC27A6 COG3 SLC18A1 BTG1 EIF2S3 CD84 AMTN AP3B1 BRSK1 ANKRD27 EIF4G1 IL10 AP1M1 ACADM KYAT3 FEZ2 DUSP7 ABCA3 DUSP8 ABCC8 SLC1A1 DDB2 CD2AP MAP2K1 CD3G EIF2S1 OPN1SW AMY2A AXIN1 CAPN3 GAMT APBB2 BIRC3 CDKN2D CCNT1 ABCA4 HIPK2 ACOX1 PIK3CA COX5B DLL4 ATP2C1 CYB5R3 SCN2A CYB5R1 FUT2 HNRNPAB EDNRA DAPK1 CTNS CEP43 CD14 FAAP100 GCH1 C5 GNAI1 SLC12A5 ATP1A1 CRYAA POLR2E BSG H1-7 CCL13 GTF3C5 CDK9 AURKAIP1 SLC2A2 CUX1 ELAVL2 COX5A FOXP3 CHST14 KATNBL1 NFKBIE COX4I2 SLC22A6 ALDOC CCR5 EDC3 CHMP4B FARS2 ABCC1 AP3D1 CARM1 ACADL BLVRA ALAS2 EIF4A1 IL20 BCAR1 SET KIF2C CARS1 CHRM1 BST2 CPAP ADAM2 SLC16A10 FGF1 FOXO3 AGO2 JUNB ABCA2 AGT GTF2E1 CAPG BNIP3L CACNA1F ARPC2 CFHR1 ERC1 C5AR1 F2RL2 ANXA4 KCNB2 G6PC1 CYP17A1 CXCL12 ARHGEF6 NBN BCL2L11 DMRT2 CHIT1 ACO2 CLN3 BAX SMG6 ADAM15 EIF1B BAD CRHR1 HSD17B4 AGPS CARD14 CYP11A1 AMD1 GPR119 ADSS1 OSTC CASK NGF INPP5E FLNA ADAMTS13 ADCY10 EIF4E ARHGDIA GRIN1 AKTIP MUS81 COPB1 CLN5 KCNK17 AQP3 KAT5 EXOSC3 STX12 AGTR2 NOD1 PDE1C GCG CECR2 ADRA1A SNRNP200 GZMA PLA2G2E KCNA4 IGFBP1 ALB IRAG1 PTEN HAGH DCN GH2 CYP1B1 CACNB2 EXOC3 ATP1A4 KEL ELP1 EDF1 ACOT2 LPAR2 ABCF1 HMGN1 ALMS1 CCNE2 GRB14 HES1 PDPN AKT3 GUCY1B1 CD47 OR1D2 CD80 ANAPC1 ADH1A CD3E NFKBIL1 FLNC EGFR GABARAPL2 POLR2A ERBB2 F5 GPC3 IL27 MTMR7 IL1A GNB1 NR2C1 CHST3 KIF22 E2F3 CHUK ABCA8 AQP4 FUT5 PPP1CB KRT19 ADAMTS5 CCL25 CD1D COPE DGCR8 ERBB4 CCNT2 JAK2 BACE2 ANKH CCDC12 DLAT ATP6V0A2 CERS1 BCL10 KLF4 GNG4 G6PC2 CPSF7 FCGR1A AGPAT2 PRAF2 ABCB7 MYBPH HSPB1 HTR1F GAA CLDN10 GAB1 ATP6V0B BCKDHB SLC17A1 HCK CDIP1 GNGT1 CD81 ADCY7 ETV7 GNB3 CHST11 EIF2S2 NDUFA6 ABCB4 NDUFA1 CLDN14 ADORA1 ADORA2A

Column: 41598_2018_25357_MOESM4_ESM.xlsx-Pathway_database-Unnamed_7
Caption: we queried the induced DE genes in the MSigDB database32. Nine of the top 1**5**  Supplementary table 5
Genes (1532): CDC42BPB G3BP1 GYG2 ARSG CMPK2 AGT CYP2C18 GALR3 ASF1A ARHGAP5 INPP5E MLST8 ABHD5 H3-3B EGFR ATP5PB HDAC10 BMX ATF2 DAB2 EDA DNASE1L2 CALM1 DEFB127 RPA1 BARD1 GYPC GZMB CD3E ERCC3 CAMK2N1 BNIP3 TIMM21 ELOVL1 MIOX DGKE CTDP1 ESRRG MYL4 MED12 KIF23 LPAR4 ARID5B GPX3 ADRA1A IL12A ELK1 FCGR2A COPG2 PRKAG2 SDHA C3 EIF4E UGT1A4 ARSB CPSF3 SLCO1C1 ACP1 GRIA1 ANKH CD3G IL27 ADRB1 GRIK2 H2AC7 CD46 FKBP5 ENPP1 TUBG2 GGT5 APPL1 ALG13 ARID4A MET SLC18A2 ACOX3 CPSF2 SLC18A1 GLA CTNS AIP GOSR2 GABRA4 GH1 BRAF ABI1 DDX21 PCDHB10 TERF2 CHST14 IL1B FGF13 ABCB11 FLNA CA12 CDK5RAP2 ATP1A3 GCK KATNB1 ATP2A2 CTBP2 ILK NRG1 PIK3CB ALG1 FUCA1 NOD1 ATP5F1C ANG NME5 DHFR GZMA ATP11C CD247 DUSP6 CDKN2B APC2 COX5A HLA-B SNAP25 P2RX1 AOC3 CAMK2A MAF GHRL ACSL6 DNER ADCY8 DPF2 HBA2 EIF2S1 GRM1 AGER C2 BSCL2 DUSP2 F7 EIF2S2 PDE10A CD1D COPA CBY1 EP300 EXOC4 DARS1 CAMK2G CCNT1 IFRD1 ACADM CRK CST3 BMPR1B PANK3 PYGL PARD3 ERCC4 ABCC8 ADCY4 ACADVL ANAPC4 PSMA6 ADCY5 APP DBR1 HSP90B1 CD7 EEF2K DNMT1 PAM ABCC2 LIG4 LIMK1 CLCN3 FOXA3 CES2 SLC22A4 GAD2 POLR2E AS3MT ITGA5 GTF2F2 ADAM20 CYGB AIPL1 CNTN4 ACADS POLA1 GALNT10 SULT1A3 LCT FOXO4 ILF2 CALM2 DPYS CCT5 HMGB2 EPO ENTPD1 KLRC2 GJB1 ATG4C ARHGDIG CD276 PRKCI EVPL ALCAM POLA2 GET3 SLC2A5 BCAT1 CD207 FGF2 BDKRB2 DLAT ADRB3 CTDSP2 ATP6V1C1 CAPG AMY1B COL18A1 MED16 CD164 NCSTN NF1 CDC42EP5 GANAB GOLGB1 SIRT1 TAF13 EIF2AK3 AP2S1 ITGB1 ERBB2 IL12B CCL4L2 ADRA1B SLC1A1 CDK5 NGFR CDK1 CHRNA1 CYP26A1 FGFR1OP2 BAX ADRA1D FRAT1 ATP5MC1 BMP2 CREB1 FSCN2 GLB1 APOBEC3G IL1A ABCC1 MAP2K2 CFHR1 AKAP5 PCNA POLR1G ADCYAP1 ABI2 MAPK14 ASMT LAMB1 CLDN11 ARHGAP27 NCOR2 CYP2J2 SLC33A1 ABRA ARSH CSF1 TAB2 AKAP4 ACVR1B HRAS HK2 DLG2 MAP3K2 ATP2B3 ATP5F1E SLC30A5 CACYBP CD19 PLXNA1 APEX1 EXOSC4 DRAP1 ESPN HDAC6 ATP5IF1 ADRB2 ACTL6B DSPP SEC11C FARP2 ANGPTL4 MYL3 CHRM3 CBL PIK3C2A GPAT4 EEF1A1 SLC2A3 SOD1 ASIC2 ADORA3 B3GNT6 GNAT2 BAD MYL2 IL22RA2 ATP7B PLA2G12A BRAP CDK2 MDK KCNAB1 GRIK1 GRSF1 KCND2 IKBKE HHEX DDX39A EGR2 IL10RB GCLM CACNB3 ENOPH1 AFTPH GTF2A2 PLA2G10 SLC11A1 LTA CLN3 GNRHR MAML3 GRM4 SLC12A3 NRP2 PPP2R2B ATP6V0D2 CA11 CDIP1 KIN CELA3A MTRF1 AP1S1 CDK7 ABCG1 CYP1A1 GABRB3 ACTL6A ENSA FTO PLA2G2A CCND1 FUT9 GNG7 CYP2C8 GPC4 CAND1 COX5B DCTN3 DNMT3B FAU EIF3E MED1 ITPR3 JAG2 GHR LZTS1 CCKBR MYH3 GSN NUP153 NR2E1 CD8A ACR EREG CDK6 ACTL7A COQ3 SLC10A1 PTGER3 BET1 FOLR3 ATP6V1B1 ESPL1 IGF1 KCNJ3 GATM IKZF1 BMPR1A FECH ARAP3 CCL5 POLE GLUD1 SLC17A4 HDAC9 ALG3 NOCT CYBA EXOSC3 PPP1CA IL3RA BTK ARHGEF11 FASLG AP3D1 HLA-DRA ERCC5 MDFI MRPL42 SLC30A8 NPY1R AGXT CLDN12 POP4 DUSP7 KRT19 AMTN IGFBP2 ADCY6 CCL2 SFSWAP BMP4 LAMP2 COLEC12 FPGS ADORA2A PDPN VPS28 CASR CSNK1A1 NPR1 SERPINA2 GTPBP4 INS SF3A1 SLC2A4 AGPAT3 EXO1 CHRNA6 GEMIN5 GJD3 NOX4 FAF1 APOA5 IFNL1 AKT1 APTX DNALI1 COL13A1 AGFG1 PNMT ABAT CCNB1 PAPSS2 AP1B1 BCOR CROCC ADRA2C LRPPRC GNAS ATP6AP1 CHRNA4 PLA2G3 POLR2H BUD31 SLC16A2 GNB5 MAPK13 NEB HIF1A ATF4 GNG10 LAT CXCL12 NOD2 ABCE1 CHST8 GAD1 CD2AP CDC40 P2RY11 MRE11 GRHPR FYN POLR2B ARNT2 INPP4A ALKBH1 ALDH6A1 DAPK2 AP2B1 CDC16 CYFIP1 GHRH SLC22A7 COLQ HMGCR ITGA1 ELF4 API5 MBD4 CDK19 ABCC3 LPCAT1 NTHL1 CENPN AQP5 AIRE APOA4 IMPA1 PGLYRP1 ARHGDIB GTF3C5 KCNA10 ASGR1 CXCR3 ERP44 FCER1G DBF4 KARS1 JAK1 OGDH HSD17B4 CDC42EP4 ARL8A CPA1 ANXA9 ARHGEF10L CASP8AP2 EXOSC2 GSTM3 MDFIC CALCB COL1A2 MSH6 APIP CHAF1A CCAR1 BNC1 ATP1A2 UGT1A6 AQP7 NLRP2 P4HA1 ACVR2A CCT7 GUCY1A1 APH1B DICER1 GTF2H2 PIGG CCR2 ACSL1 MAP2K6 BCL3 GOPC DNAJB4 BUB1 POLD3 ATP2A3 SEC22B CHPT1 CECR2 POP1 BMI1 AGTR1 ARHGEF12 TBCE ACTL7B ACTN3 DEFA1B SNAP23 ATG4D ARPC1B CAMK2B CENPF NNT SCN2A CDC25B CSH1 TPH1 ELAVL4 AGO2 IKBKG DUSP16 ERCC1 CWC22 ERAP2 GCG CDH13 CA3 DHX38 ALDH7A1 CDK12 MON2 KLHL41 BTG3 ELANE ITGAL EIF2B3 ACAT1 CHPF AIMP1 MTOR GRM7 CTBP1 ACSM1 NT5C2 USP21 PAX3 AURKC CHRM5 MAPK3 ELP4 GMNN HAS3 CRKL NDUFA9 NELFB DSG3 EIF2AK1 LIG1 IFNA2 AGA AGO3 FAS AFAP1L2 AMOT CNTROB CALML6 CMA1 SGCB ST3GAL6 ITGA3 PIGA GNA11 B3GNT7 PDE2A FOXC1 CDC42EP1 GPX4 NCBP1 TIMM23 B3GAT2 CCL16 PDIA2 CAPN5 CD27 LPAR3 NOC4L PEX14 BMPR2 CDKN2A CYP39A1 SLC6A12 SLC6A5 AKR1A1 CDA HTR2A MTM1 ACTR1B IL2 BAK1 CPA3 SLC38A1 MYEF2 HAAO HDAC7 GRIK4 COL4A5 ETV7 ANGPTL3 AP1G1 EFHC1 ARHGAP4 MAPT PLG KCNAB3 RAN MACROH2A1 DOP1B CDKN1B GNB3 ACVR2B DEFB104A CHIT1 SNCAIP CDC123 SORBS1 CRY2 LATS1 FGF23 ANXA5 PTPRF CERS5 EXT1 NR4A3 FGF4 CCL11 COPB2 GRM2 GLI2 GART CLEC4M HDAC5 DHX15 COX18 ENG ADORA2B MUTYH ICA1 ATF6 PPP1R2 CCR5 C6 CCNA2 SNRPB MXI1 HTATSF1 POLR2F MAP3K5 IKBKB IFI16 CD226 LARS2 MAML2 ATP11B ARHGAP6 ATP7A CDT1 PDC EEF1E1 SLC12A4 NT5C1B APOBEC1 PKN1 ABCD2 APOA1 KRT1 TLR8 PDE4B CD79A CHMP1A BDKRB1 PECAM1 C1QB PRPF31 NMU B4GALT7 PCDH15 INHA CX3CL1 ARNT ADIG EGF PRKACG ARHGAP29 FGF22 DLD CDO1 FGF17 ADAMTS9 AKR1C4 OPN4 CXCL8 CHRNA5 KCNA6 CHRM2 ARHGEF15 CACNA1B ACVR1 CDH5 ADAMTSL4 BAIAP2 PLXNC1 ATP8B1 CD4 ACO2 ADCY2 ALS2 MAFF DNM1L AZU1 AQP4 ORC1 SLC12A6 MAL JAG1 GML ALDH4A1 QSOX1 KIDINS220 MSH4 FBXW11 LFNG DPM2 GAA CDC42 IFNLR1 ARRB2 MTHFR HLF IFIH1 PPP2R2A CUL1 GCKR ARHGEF2 ALDOA CARD11 HDAC8 BATF3 MED17 PI4K2A CTTN ECHS1 ITPR2 ACD SLC25A5 ASMTL CALCA BOC CACNA1D CARTPT LHCGR HELLS EIF3B DOCK2 NMNAT1 CYP11A1 GMPS MAP2K1 LTB4R IFNK BLMH KHDRBS1 COX10 APOB CPT1B NCBP2 GLP1R ENO3 LST1 MRC2 CARD9 EIF4A2 FGF19 CTNNB1 CHST6 GSK3B BRS3 CD86 NGF CRTAM CEP290 ALPP BTC CLASP1 SLC30A3 OR1D5 PHLPP1 ADAP2 ADORA1 AP1S2 SLC17A2 DUSP9 CHAF1B FOXO1 KIF3B CARD14 GRP NPC2 B3GNT2 CHST13 CCT4 ABCB7 JUN DLL1 MYBPC1 VPS9D1 CACNA1E CTLA4 CYP1B1 PSMA2 GLE1 AMBP IL7 GGT1 NT5C3A ALG6 PRKACB SCN2B ENTPD4 CTPS2 LDLR CPOX EIF1B LCMT1 DARS2 ADAM21 CAB39L PPARGC1A GAPDHS GNPDA1 PAK2 ATP2B2 CRADD PIK3CA DDB1 COL4A2 ACSL5 EBP DPYSL4 DDX25 SLC35A3 ESR1 GTF2E2 NOX1 FURIN FGG FAM3D PIGB AP3B2 CEBPG CABLES2 MCM3 MAP3K14 FCN2 ACOT8 ATP2B4 GP1BB ANAPC5 NIFK CYP4F3 LCK ATP6V0C CDC6 KCNK18 DAPK3 KATNA1 FGF20 HPS4 ICOSLG G6PC2 ASRGL1 CDKN1A FOXO3 HDAC4 E2F1 ADAM2 ARCN1 CHRNA7 CACNB2 MTERF1 F2RL3 SERINC1 C8A HBEGF CYCS CD59 EIF5A ARFGAP3 NDUFA2 CD37 PLAAT3 ADRA2A PRPF3 MAST2 CACNA1G DAZL PFKL NR2E3 HNRNPDL FOXL2 PLA2G4A BRCC3 DHDH AKR1D1 IL4 LDHA PSEN1 CHEK1 ANAPC10 ABCD3 ACTN2 B4GALNT2 AFF4 CHMP4C CHST12 EGLN2 GJA8 CCNT2 ACTN4 DUSP4 AKT3 ADCY7 CLCA2 CADM1 AP3S1 ARIH1 GPC2 CCNO GNAI2 APOE ACTN1 PPP2CB TAB1 NUDT4 F2R NUP188 HEXA NAA15 H2AX EIF2B2 CLEC7A ERC2 CYP2E1 KITLG CPSF6 BMP8A PRKAA2 ACOT1 ANAPC2 GCHFR CD38 BCL2L1 F2 CSTF1 ATG7 GTF2E1 RELA ALB RB1 ATP1B2 HSD17B7 B3GAT1 IL12RB2 SLC1A2 B4GALT6 FGA MAPK1 COX15 DOK1 ACSS1 CLNS1A LHB SLC16A1 CARD8 CARS2 PFKFB1 MBTPS2 GUCY2D ENPP7 NLRC4 ERC1 CFLAR ATP2C1 DBNL EIF4G1 SCMH1 CDH1 CENPA EID2 BCKDK IL10RA IL1R1 CLEC3A APH1A CHEK2 CHUK AOC2 APBA1 NUP214 COL4A6 COL11A1 MED14 ARPC3 GFRA2 STXBP1 CENPE CMPK1 CDH2 HLA-C DTX1 BID HSPA8 CHRM1 MDGA1 ADSS1 CD274 PSMA1 AIF1 MFN2 GSTA2 GGCX ERBB4 ACADSB GALNT2 GRIN1 FOS BST2 GNB2 ADH4 FDPS ABCD1 ATP6V0A4 CRY1 ARF6 IQGAP1 CARM1 ANAPC11 GNGT1 APBB1 FGF18 DST EEF1G B4GALT3 NCAPH ACP4 H2AZ1 ACMSD NFKBIL1 ENPEP CDK9 PPP1CC BRCA1 DDR2 HLA-DRB1 ABCG8 ATM SLC9A2 CHN1 JAK3 ABCC6 DUOX1 ARID1A NUP107 PDHX CSGALNACT2 MUC16 PSMC5 ANPEP EIF4B CCR9 ABCB1 SNRNP25 ALAS2 CAMK1 MRPL23 AKR1B1 EIF4A3 CHST7 DIO2 ADSS2 DERL2 PEX13 NSD1 GFPT1 CYP46A1 APOD MAN2B1 CHIA DSN1 DCT CD14 MAP3K7 LIMK2 FBP2 KLF4 BPNT1 MRPS18C CNOT2 CACNA1S ST6GALNAC6 HMGA1 ALDH5A1 ACIN1 MSH3 CD24 ABCA3 NCOA2 CDKN2D FGB CFP ATP2A1 CCND2 CD200R1 CYP11B2 METAP2 NAP1L3 CYP19A1 FGD4 TAS2R13 POLR2D IRS1 CDK5R1 ADH1B IFNA10 HMGB1 POLE2 ANAPC1 EXOSC7 IL11 ATG4B CETP ANK3 EGR3 AHR B3GAT3 SLC16A4 PNP PKLR ELK3 IFNAR2 DNAJC3 GNB1 DMD BNIP2 CDH12 ISL1 APBB2 CEP57 DDAH1 OAZ3 CLOCK AGPAT5 S100A4 ARPC4 CLASP2 ENPP3 ASAH1 CNOT6 GNAI1 PRMT7 CERS1 AGPAT2 AMH CD40LG LDB1 CHST3 H1-5 MAPK8IP1 CLCA4 GHSR DAXX FBXW7 HLA-F IRF4 PDE3A PPBP AP4B1 FAAP24 BIRC3 IPO5 ERCC6 SHC1 PTPN6 AMPD3 HDAC3 AMIGO2 CIITA SLC12A9 RTP3 BHLHE41 DDX11 C1QC IFNG IL20 CRYAB DHX9 NOX5 EIF2B4 ACTB AKR1C1 TAS2R14 NAP1L1 CLTA CH25H RAF1 GTF3C4 CDK4 EDF1 MYO1A DBN1 ATP1B1 SIRT2 CD9 ALOX5 PPT1 COMT CD28 CASP9 GABRA5 NR1I3 FUT6 GINS4 HNRNPA1 ADCY3 ATP5F1D RAB3A NAGPA SPINK5 TNF SMC1A ACOX1 SLC5A3 ASAH2 KPNA3 ATP5F1B HNRNPH2 DPM3 GLRA2 ABCA6 DMC1 POLR2A CAPN11 DLG4 FGF10 FCER1A AIFM3 CCL15 BCKDHA TERF1 CACNA1C BRCA2 FOXP3 S100A12 INTS3 ARPC1A CADM2 COPB1 SLC28A1 HPGD CLDN15 CREBBP ACOT4 NBN CIDEA CASP4 FGD2 MGLL ACTA1 RPL11 ADAR CYP1A2 AMHR2 BCL6 AGRN ERP29 CD1C BUB1B ORC2 DAG1 ETS1 F13A1 CCNH SLC6A7 ARAF HSPA1B ADK COL10A1 CYP2A6 PELI2 CALM3 ALDH1B1 ROBO1 CDCA5 ELL AMY2B DNMT3A MKNK1 ACAT2 GCNT1 BCL10 HSP90AB1 SDHAF3 STUB1 AMFR CCDC88C MAPK10 SQSTM1 DYNC1I1 CSF2RB ADGRB1 CUZD1 LAMP1 DUSP3 CENPH KLK8 DHRS9 FADS1 CTNNA1 HIBCH GRB2 KCNA5 PTPA RPS27A GHRHR CETN3 FGFR3 CPSF1 ALDH3A1 INPP5J ACOT9 CASP3 ALX1 GNAQ EHMT1 ABCA7 IL6 PSMA3 DPM1 ACVRL1 MAPK11 CORO1A MCM4 NFKBIA AKAP10 CNTFR CCR4 MRPL51 MPG CYB5R3 ERCC2 SLC17A1 BIRC5 C5AR1 MYOD1 BLNK EVL CCND3 FIS1 IGF1R ABL2 DDX1 CSK EDC4 ADD3 RAD9A ARAP1 MAP3K11 ANLN DHODH LARGE1 ADCY1 IDH2 ACOX2 EBI3 SLC1A3 KCNMB3 ALDH3A2 ENAH ABCA4 PEX12 ARSL ASAP2 APOC3 NHEJ1 HYAL1 AMACR CERS4 HDAC1 FBL CBLB COL16A1 HEXB CASP10 POLR2K ALG11 RIPK1 RPN1 DFFB DGAT1 MYL6B MPDU1 CHST5 LMTK2 NEU3 CCT6A NLRP3 ACOT6 CD80 CASP8 ETNK1 ALDH1A1 APAF1 CA14 ACVR1C INSR ADH6 HFE PLCG1 SLC67A1 EDNRB CDC25A BBC3 NLGN1 CELA2B BCL2 KCNE1 CPSF7 ETNK2 CSF2RA GLMN AMPH CAPNS1 DDX20 STX16 FXYD1 ATP6V0D1 SHROOM2 EHMT2 CACNA1F KRAS CCL4 EZR CGA JAK2 BCR CCNE1 ITGA11 ARPC2 AP1M2 ALOX12 FBP1 HLA-DPA1 CRIM1
